Gene lists read by software from the paper's tables and supplementary files (Rummagene). Names were converted to human gene symbols, whatever the organism studied; row order is not kept.

Genes (6): C4A C2 C7 C3 C5 C6
Column: sensors-19-00758.nxml--Label
Caption: driven gear surface. The specific conditions of the gear pitting faults are shown in **Table 2**  Driven gear pitting type72th ToothC1C2C3C4C5C6C7

Paper: PMC6412231
